Gene lists read by software from the paper's tables and supplementary files (Rummagene). Names were converted to human gene symbols, whatever the organism studied; row order is not kept.

Genes (9): POLR3F TBL1XR1 SLTM KRT34 FARS2 SUPT6H ABCD4 LEMD3 DNAJA1
Column: 41598_2017_Article_2792.nxml--Gene
Caption: We conducted exome sequencing of **1**  De novo non-synonymous missense mutationsSUPT6HKRT34SLTMTBL1XR1POLR3FFARS2LEMD3ABCD4DNAJA1

Paper: PMC5460159
